Paper: PMC6703977
Source: Rummagene, which extracts columns of genes from supplementary tables. Genes are given as human symbols even where the study used another organism, and not in the table's order.

Column: v1.xml-Table_8-Factor
Genes (5): F5, F7, ATP5PF, F3, F2
